Paper: PMC11449017
Gene lists read by software from the paper's tables and supplementary files (Rummagene). Names were converted to human gene symbols, whatever the organism studied; row order is not kept.

Column: noae107.nxml-Table_3-gene
Genes (9): CCND2, CDK4, CDK6, CDKN2A, MYCN, PDGFRA, PIK3CA, PIK3R1, RB1

Column: noae107.nxml-Table_4-Gene
Genes (5): CIC, FUBP1, NOTCH1, PIK3CA, PIK3R1
